Paper: PMC4059922
Gene lists read by software from the paper's tables and supplementary files (Rummagene). Names were converted to human gene symbols, whatever the organism studied; row order is not kept.

Column: ncomms5073.nxml--Component
Caption: late blocks (B1=2, B2=1, B3=−1, B4=−2) showed stronger activation within all seven ICA ROIs (**Table 4a**)  Regions of interest analysis of task familiarity effects(a) Novel blocks>familiar blocksC1C2C3C4C5C6C7(b) Familiarity × task interaction(c) Novel blocks>familiar blocks INHIBTION task only
Genes (6): C2 C3 C4A C5 C6 C7
